Paper: PMC10853168
Source: Rummagene, which extracts columns of genes from supplementary tables. Genes are given as human symbols even where the study used another organism, and not in the table's order.

Column: 41467_2024_45361_MOESM5_ESM.xlsx-Sheet1-Unnamed_1
Genes (36): ABCC11, ABCG2, ARID1B, ATR, BAP1, CDH23, CDKN2A, CIC, CSMD1, DDR2, EPHA4, ERRFI1, ESR1, FAT1, FMN2, IDH2, IGF1R, IL7R, KMT2A, KMT2C, KRAS, LRP1B, MAP2K1, MS4A1, NF1, POLD1, PPM1D, PRKDC, RET, SERPINB3, SLCO1B3, TBX3, TENT5C, TET2, TP53, TSC2

Column: 41467_2024_45361_MOESM7_ESM.xlsx-Sheet-Supplementary_Data_4_Gene_list_of_the_NGS-based_1_021_panel
Genes (1016): ABCA13, ABCB1, ABCC1, ABCC11, ABCC2, ABCG2, ABL1, ABL2, ABRAXAS1, ACACA, ACIN1, ACTB, ACTG1, ACTG2, ACVR1B, ACVR2A, ACVRL1, ADAM29, ADAMTS5, ADCY1, ADGRA2, ADGRL2, AFF1, AFF2, AFF3, AFF4, AGO3, AHNAK, AKAP9, AKT1, AKT2, AKT3, ALB, ALK, AMER1, AMOT, ANGPT1, ANK3, ANKRD27, ANKRD30A, ANKRD30B, ANKRD36B, APC, APEX1, APOBEC3B, AR, ARAF, ARAP3, ARFGEF1, ARFGEF2, ARHGAP26, ARHGAP29, ARHGAP35, ARID1A, ARID1B, ARID2, ARID4B, ARNT, ASCL4, ASH1L, ASMTL, ASPM, ASTN1, ASXL1, ASXL2, ATIC, ATM, ATP11B, ATP12A, ATP1A1, ATP2B3, ATR, ATRX, AURKA, AURKB, AXIN1, AXIN2, AXL, B2M, BAP1, BARD1, BAZ2B, BBS9, BCAS1, BCL11A, BCL11B, BCL2, BCL2A1, BCL2L1, BCL2L11, BCL3, BCL9, BCLAF1, BCOR, BCORL1, BCR, BIRC2, BIRC3, BLM, BMPR1A, BMPR2, BNC2, BPTF, BRAF, BRCA1, BRCA2, BRD2, BRD3, BRD4, BRINP3, BRIP1, BRSK1, BRWD1, BTK, BTLA, BUB1, C1QA, C1S, C3orf70, C8orf34, CACNA1D, CACNA1E, CADM2, CAMTA1, CAPN7, CARD11, CASP1, CASP8, CASQ2, CBFB, CBL, CBLB, CBR1, CBR3, CCNA1, CCNB3, CCND1, CCND2, CCND3, CCNE1, CCT3, CCT5, CCT6B, CD22, CD274, CD33, CD5L, CD74, CDA, CDC73, CDH1, CDH11, CDH18, CDH23, CDK12, CDK13, CDK4, CDK6, CDK8, CDKN1A, CDKN1B, CDKN2A, CDKN2B, CDKN2C, CEBPA, CHD1, CHD1L, CHD3, CHD4, CHD6, CHD8, CHD9, CHEK1, CHEK2, CHFR, CHI3L1, CHN1, CIC, CIITA, CILK1, CKS1B, CLCC1, CLDN18, CLP1, CLSPN, CLTC, CNOT3, CNOT4, CNTN1, CNTN5, CNTNAP1, CNTNAP5, COL1A1, COL26A1, COL2A1, COL5A1, COL5A2, COL5A3, COPS2, CPS1, CREB3L1, CREBBP, CRKL, CRLF2, CRNKL1, CRTC1, CRYBG3, CSF1, CSF1R, CSF3R, CSMD1, CSMD3, CSNK1A1, CSNK1G3, CSNK2A1, CTCF, CTLA4, CTNNA1, CTNNA2, CTNNB1, CTNND1, CUL3, CUX1, CYBA, CYLD, CYP19A1, CYP1A1, CYP1B1, CYP2A13, CYP2C19, CYP2C8, CYP2D6, CYP3A4, CYP3A5, DAXX, DCC, DDR1, DDR2, DDX3X, DDX5, DEK, DHX35, DHX9, DIAPH1, DICER1, DIS3L2, DLC1, DMD, DNAH6, DNAJC11, DNM2, DNMT1, DNMT3A, DOCK2, DOCK7, DOT1L, DPYD, DRGX, DTX1, DUSP22, DYSF, EBF1, ECT2L, EEF1A1, EGFR, EGR3, EIF2AK3, EIF3A, EIF4G3, ELAC2, ELF1, ELF3, ELF4, ELL, ELMO1, ELN, ELOC, EME2, EML4, EMSY, EP300, EPAS1, EPC1, EPCAM, EPHA1, EPHA2, EPHA3, EPHA4, EPHA5, EPHA7, EPHB1, EPHB2, EPHB4, EPHB6, EPOR, EPPK1, EPS15, ERBB2, ERBB3, ERBB4, ERBIN, ERCC1, ERCC2, ERCC3, ERG, ERRFI1, ESR1, ESR2, ETS1, ETV1, ETV5, ETV6, EWSR1, EXT1, EXT2, EZH2, EZR, F8, FAM131B, FAM135B, FANCA, FANCC, FANCD2, FANCG, FANCM, FAP, FAS, FASLG, FAT1, FAT2, FAT3, FAT4, FBXW7, FCGR1A, FCGR2A, FCGR2B, FCGR3A, FCRL4, FGF10, FGF14, FGF23, FGF3, FGF4, FGF6, FGFR1, FGFR2, FGFR3, FGFR4, FH, FKBP5, FLCN, FLG, FLI1, FLNC, FLT1, FLT3, FLT4, FMN2, FMR1, FN1, FNDC4, FOXA1, FOXA2, FOXL2, FOXO3, FOXP1, FOXQ1, FRG1, FRMPD4, FUBP1, FUS, FXR1, FYN, FZD1, G3BP1, G3BP2, GAB2, GABRA6, GALNT12, GATA2, GATA3, GFRAL, GIGYF1, GKN2, GLB1L3, GLI1, GLI2, GLI3, GMPS, GNA11, GNA12, GNA13, GNAQ, GNAS, GNG2, GPC3, GPX1, GRB7, GRIN2A, GRM3, GSK3B, GSTM5, GSTP1, GUSB, H1-2, H1-3, H1-4, H2AC11, H2AC16, H2AC17, H2AC6, H2BC11, H2BC12, H2BC17, H2BC5, H3-3A, H3-5, H3C2, H4C9, HCLS1, HCN1, HDAC1, HDAC4, HDAC9, HECW1, HERC2, HEY1, HGF, HIP1, HLF, HMCN1, HNF1A, HNRNPDL, HOXA11, HOXA13, HOXA3, HOXA9, HOXB13, HOXC13, HOXD11, HOXD13, HRAS, HSD3B1, HSD3B2, HSP90AA1, HSP90AB1, HSPA8, HSPD1, HSPH1, IDH1, IDH2, IFITM1, IFITM3, IFNG, IFNGR1, IGF1R, IGF2, IGF2R, IGLL5, IGSF10, IKBKE, IKZF1, IKZF2, IKZF3, IL1RAPL1, IL21R, IL6, IL6ST, IL7R, IMPG1, ING1, INHBA, INPP4A, INPP4B, INPP5D, INPPL1, IRF2, IRF4, IRF6, IRS2, ITGB3, ITK, ITSN1, JAK1, JAK2, JAK3, JARID2, KALRN, KAT6A, KAT6B, KCNJ5, KCNQ2, KDM2B, KDM3B, KDM5A, KDM5C, KDM6A, KDR, KEAP1, KEL, KIF5B, KIT, KLB, KLF4, KLHL6, KLK1, KMT2A, KMT2C, KNSTRN, KRAS, KRTAP5-5, L3MBTL1, LAMA2, LCP1, LEF1, LGALS8, LIFR, LPP, LRP1B, LRP2, LRP4, LRP5, LRP6, LRRC7, LRRK2, LRTM3, LSMEM1, LYN, LZTS1, MACF1, MAD1L1, MAGI2, MAGOH, MAML2, MAML3, MAP2K1, MAP2K2, MAP2K4, MAP3K1, MAP3K13, MAPK1, MAPK3, MAX, MCC, MCL1, MCM3, MDH2, MDM2, MDM4, MECOM, MED12, MEF2C, MEN1, MET, MGA, MIB1, MIOS, MITF, MKI67, MLH1, MLH3, MLLT3, MLLT6, MMP11, MMP2, MN1, MNDA, MNX1, MPL, MPO, MRE11, MRTFA, MS4A1, MSH2, MSH3, MSH4, MSH6, MSN, MSR1, MTHFR, MTOR, MTRR, MUC5B, MUTYH, MYB, MYBL2, MYC, MYCL, MYCN, MYD88, MYH10, MYH11, MYH14, MYH9, MYO3A, NAP1L1, NAV3, NBN, NBPF1, NCAM2, NCF2, NCF4, NCK1, NCOA2, NCOA4, NCOR1, NCOR2, NCSTN, NDRG1, NDUFA13, NEB, NF1, NF2, NFATC4, NFE2L2, NFE2L3, NIN, NKX3-1, NLRC3, NOD1, NOS3, NOTCH1, NOTCH2, NOTCH3, NOTCH4, NPM1, NQO1, NR1I2, NR2F2, NR4A2, NRAS, NRP2, NRXN1, NSD1, NSD2, NSD3, NTHL1, NTM, NTRK1, NTRK2, NTRK3, NUMA1, NUP107, NUP210, NUP98, NUTM1, NUTM2A, OBSCN, OGDH, OMD, OPCML, OR11G2, OR2T4, OR4A15, OR4C6, OR5L2, OR6F1, P2RY8, P4HB, PABPC1, PABPC3, PAG1, PAK1, PAK3, PALB2, PARP1, PASK, PAX3, PAX5, PAX7, PBRM1, PBX1, PC, PCDH18, PCK1, PCLO, PCSK6, PCSK7, PDCD1, PDCD11, PDCD1LG2, PDE4DIP, PDGFB, PDGFRA, PDGFRB, PDILT, PDK1, PER1, PGR, PHF1, PHF6, PIK3C2A, PIK3C2B, PIK3C2G, PIK3CA, PIK3CB, PIK3CG, PIK3R1, PIK3R2, PIK3R3, PIP5K1A, PKD1L2, PKHD1, PLAC8, PLAG1, PLCB1, PLCG1, PLCG2, PLK1, PLXNA1, PLXNB2, PMS1, PMS2, POLD1, POLE, POLQ, POLR2B, POM121, POM121L12, POT1, POTEG, POU2AF1, PPARG, PPM1D, PPP1R17, PPP2R1A, PPP6C, PRAM1, PRDM1, PRDM16, PREX2, PRF1, PRKAA1, PRKAR1A, PRKCB, PRKCI, PRKDC, PRKN, PRRX1, PRX, PSG2, PSIP1, PSMB1, PSMB5, PTCH1, PTCH2, PTEN, PTGS1, PTGS2, PTK2, PTPN11, PTPN13, PTPN2, PTPRB, PTPRD, PTPRF, PTPRJ, PTPRK, PTPRO, PTPRT, PTPRU, RAB35, RAC1, RAC2, RAD21, RAD50, RAD51, RAD51B, RAD51C, RAD51D, RAD54B, RAF1, RANBP2, RARA, RASA1, RASGRP1, RB1, RBL1, RBM10, RECQL4, REL, RELN, RET, RFC1, RGS3, RHEB, RHOA, RHOH, RHOT1, RICTOR, RINT1, RIT1, RNASEL, RNF213, RNF43, ROBO1, ROBO2, ROBO3, ROCK1, ROS1, RPGR, RPL22, RPS6KB1, RPTOR, RSPO2, RSPO3, RUNX1, RUNX1T1, RUNX2, RXRA, RYR1, RYR2, SBDS, SCUBE2, SDHA, SDHAF2, SDHB, SDHC, SDHD, SEC31A, SEMA3A, SEMA3E, SEMA6A, SERP2, SERPINA7, SERPINB3, SERPINB4, SETBP1, SETD2, SETDB1, SF1, SF3A1, SF3A3, SF3B1, SFPQ, SGCZ, SH3PXD2A, SHH, SI, SIN3A, SLC16A1, SLC1A2, SLC22A16, SLC22A2, SLC22A3, SLC34A2, SLC67A1, SLCO1B3, SLIT1, SLIT2, SLX4, SMAD2, SMAD3, SMAD4, SMARCA4, SMARCB1, SMARCE1, SMC1A, SMC1B, SMO, SMURF2, SNCAIP, SNTG1, SNX29, SOD2, SOS1, SOX10, SOX17, SOX2, SOX9, SPEN, SPOP, SPRR3, SPSB4, SPTA1, SRC, SRD5A2, SRGAP1, SRGAP3, SRSF2, SRSF7, SSX1, STAG1, STAG2, STAT1, STAT3, STAT5A, STK11, SUCLG1, SUCLG2, SUFU, SULT1A1, SUZ12, SVEP1, SYK, SYNCRIP, SYNE1, TAF1, TAF15, TAF1L, TAL1, TBL1XR1, TBX15, TBX22, TBX3, TCERG1, TCF12, TCF3, TCF4, TCF7L2, TCL1A, TCP11, TEC, TENM3, TENT5C, TERT, TET2, TFDP1, TFDP2, TFE3, TGFBR1, TGFBR2, TGFBR3, TGM2, THBS1, THBS2, THRAP3, TJP1, TLE1, TLL2, TLR4, TLX3, TMEM127, TMEM132D, TMPRSS2, TNFAIP3, TNN, TNPO1, TOP1, TOP2A, TOP2B, TP53, TP53BP1, TP63, TP73, TPM3, TPR, TRAF5, TRERF1, TRIM24, TRIM58, TRIO, TRPC5, TRRAP, TSC1, TSC2, TSHR, TSHZ2, TSHZ3, TTF1, TTL, TUBA3C, TUBB3, TUSC3, TXNIP, TYMS, TYR, TYRP1, U2AF1, UBE2D2, UBR5, UGT1A1, UMPS, UPF3B, USH2A, USP6, USP8, VDAC2, VEGFA, VEZF1, VHL, VIM, WASF3, WDR90, WDTC1, WIPF1, WNK1, WNT5A, WSCD2, WT1, WWOX, WWP1, WWP2, XBP1, XPC, XPO1, XRCC1, XRCC2, XRCC3, YBX1, YY1AP1, ZBTB16, ZC3H11A, ZFHX3, ZFP36L1, ZFP36L2, ZFPM2, ZIC3, ZMAT3, ZNF217, ZNF384, ZNF521, ZNF638, ZNF750, ZNF804B, ZNF814
